Paper: PMC7687700
Source: Rummagene, which extracts columns of genes from supplementary tables. Genes are given as human symbols even where the study used another organism, and not in the table's order.

Column: 40246_2020_Article_293.nxml--Target_gene
Caption: evaluated by a real-time PCR System. We isolated total RNA by TRI reagent (Sigma-Aldrich, T94**2**)  List of primers used for real-time PCR to validate microarray analysisGAPDHCTNNB1MAPK3ITGAVITGA5CCNB1TLR4
Genes (7): CCNB1 CTNNB1 GAPDH ITGA5 ITGAV MAPK3 TLR4
